Source: Rummagene, which extracts columns of genes from supplementary tables. Genes are given as human symbols even where the study used another organism, and not in the table's order.

Genes (5): FAS, UXT, SLC2A4, GAPDH, FABP4
Column: v1.xml-Table_1-Gene

Paper: PMC13577155
